Paper: PMC7695474
Gene lists read by software from the paper's tables and supplementary files (Rummagene). Names were converted to human gene symbols, whatever the organism studied; row order is not kept.

Column: abc3243_Table_S6.xlsx-Table_S6-Table_S6_Negative_regulators_identified_in_the_GPI-AP_deficient_modifier_screen
Caption: Table S6
Genes (88): E2F2, ZSWIM9, TMEM255A, ISL2, MGA, KDM5B, SLC34A1, BCAT2, CFLAR, ILF3, DDX17, FNBP4, IMPG1, TRMT2A, ANKZF1, PSAP, TIAL1, FAM227B, ALG3, LSM14A, ZNF839, FSTL3, PLAA, LARP7, MICB, EHD4, SRPK2, DNAH7, APRT, PC, LGSN, SUSD5, SDF4, LONRF1, MTX1, C5orf22, JAG1, NFATC4, MOV10L1, SEPHS1, MANSC1, TMEM254, DCUN1D3, IMPDH1, KDM4B, GALNT5, IGSF11, SPOCK1, MTF2, DUSP11, TMEM94, SDHAF2, RHOU, CNTN6, KEAP1, RAP1GAP2, ANKDD1A, MT1E, ATOSA, CAMTA2, ZFP36L1, L3MBTL2, KAT7, ARHGAP24, SH3PXD2B, CCDC3, GATAD2A, PRDM1, FLNC, PSMF1, GIT1, TRPV2, SLC27A4, MANEA, SCAF11, SASH1, FAM217B, RPRD2, USHBP1, CRLF3, SETDB1, SLC25A45, VKORC1, PPP2R1B, KCTD3, HNRNPD, NPAS1, SNX12

Column: abc3243_Table_S5.xlsx-Table_S5-Table_S5_Negative_regulators_identified_in_the_primary_screen
Caption: Table S5
Genes (49): LANCL3, CSRNP3, PRR12, GATAD2A, MGA, SRPK2, WIPF2, ARL15, DCUN1D3, SETDB1, CLPX, VILL, ACO1, GYS1, GSTO1, SPEF2, BCAR1, SLC25A11, LAPTM5, CTSC, ADARB1, PPP2R2A, ZNF497, FSIP1, RUSC2, ATP5MK, BCAT2, LMAN2L, SLC12A4, GRHL3, MTTP, FAM168A, CRB2, AKR1C3, TMEM131L, EXD3, PAPSS2, IFRD2, MRM1, SEC24A, SLC26A7, TCHP, CTNNBL1, LIG3, L3MBTL2, SUN1, ITPK1, GSS, CFLAR
